Source: Rummagene, which extracts columns of genes from supplementary tables. Genes are given as human symbols even where the study used another organism, and not in the table's order.

Genes (60): AGO4, ADAMTSL1, ADAMTS9, ABHD17C, ANAPC1, AIDA, AEBP2, AGAP1, AKIRIN1, ARF4, ARFGEF2, ANKRA2, AMMECR1, AFF4, AGO1, ADAMTS17, AP2B1, ARFGEF1, ACSL4, ACTC1, ARAP2, AKTIP, ABCA1, ANKRD12, ANO3, ALG10, ABCC9, ANKRD29, ADAM10, ADAM19, ADARB1, ANKIB1, APAF1, AMOTL1, ANKRD33B, ACTR1A, ANKHD1, ALDH1A2, APCDD1, AKT3, AKAP11, ADRB2, AGFG1, ABL2, ANKRD17, APPL1, ANKRD40, AGO3, AASDHPPT, AHCYL2, ACER3, APPBP2, ANKRD44, ADORA2B, ADM, ANO1, ALCAM, AFF1, ACBD5, ANKRD13C
Column: Table_1.XLSX-Sheet1-Supplementary_Table_1_mRNA_Targets_of_the_27_miRNAs_of_interest_n_1245
Caption: Click here for additional data file

Genes (60): ARMC1, ATRNL1, AUH, BCL9, B3GNT5, ARRDC3, BNIP2, BAG4, B3GALT2, BNIP3L, B3GNT7, ARID2, ARIH1, ARL15, B4GALT6, ATP13A3, ATXN1L, ATG16L1, BCORL1, BRDT, ATP11C, ATF2, ARL3, BCL11B, BLOC1S4, BCOR, BRWD1, BDNF, ASH1L, ARHGAP12, BTG2, BTBD10, ATP1B1, BDH2, ARHGAP17, BICD2, BBX, BROX, ATP10A, BSDC1, BDP1, ATG12, BRD1, AXIN2, BACH1, ARID1B, ARHGEF12, ATXN7, B3GALNT2, BORA, BEND4, ATG14, BMPR2, ATP6V1B2, ARID4A, ARHGEF26, ARID4B, BTAF1, BRWD3, BRMS1L
Column: Table_1.XLSX-Sheet1-Unnamed_1
Caption: Click here for additional data file

Genes (60): CD47, CBL, BTG3, CACNA1C, CCDC6, RAB5IF, CASP7, CAPZA2, CALU, C1orf21, CCNE2, CCNK, CASK, ARMH4, CA2, CAMSAP1, CCNL1, CACUL1, CBLN4, CBX2, CD200, CCND2, CCDC43, CALCR, CADPS, CBLB, C6orf62, EMSY, CC2D1B, CDC42SE2, BTRC, C5orf22, CAB39, C3orf52, CCDC71L, C1orf52, CCDC120, CAPZA1, CAMSAP2, C2orf69, C9orf72, CCNE1, CCNC, CCM2, CCDC85A, CDC40, CAND1, CARS1, C2orf42, CCNH, CD69, CFAP45, C2CD2, TMEM268, CAMK2D, CAMTA1, MACIR, CDC14A, TCIM, CCDC97
Column: Table_1.XLSX-Sheet1-Unnamed_2
Caption: Click here for additional data file

Genes (60): CHUK, CHSY3, COX16, CLCN3, CKAP4, CYBRD1, CTCF, CDCP1, CDH11, CHST1, CEP350, CLOCK, CHIC1, CDS1, CNOT6L, CRY1, CDK17, CHD9, CRLF3, COG7, CNPPD1, CDC5L, CNTN1, CREBZF, CLASP2, CSF1R, CHD2, COL13A1, CUL3, CRISPLD2, CDH10, CFL2, CERS6, CLDN12, CPEB3, CNNM4, CDCA4, CHD1, CERCAM, CGGBP1, CCN2, CUL2, CNTFR, CPNE8, CNN3, CELSR3, CLSPN, CSNK1G3, CSMD1, CRISPLD1, CYB561A3, CLCC1, CEP97, CHST2, CSRP2, CPNE3, CNR1, COG3, CHL1, CPXM2
Column: Table_1.XLSX-Sheet1-Unnamed_3
Caption: Click here for additional data file

Genes (60): EEA1, EBF3, EDEM3, E2F1, DDAH1, EIF4G2, DMXL2, DCUN1D1, DCSTAMP, DOCK9, CYLD, DSC3, DNM1, DLL4, EDA, DICER1, DDX3X, EIF4E3, DAB2, DNAJC13, E2F8, CYP26B1, EIF5, DNMT3A, EDRF1, DUSP5, EED, SLC49A4, DENND6A, DYNC1I1, DSCAML1, DNAJC3, EGLN3, EIF5A2, ELL2, DCAF6, DMTF1, EDARADD, DNAJC30, ELF5, DENND4A, DNAJC6, DDX4, DNAJB9, E2F5, DESI2, EIF4B, EFR3A, DNAJC27, DSG2, DCUN1D4, DSC2, ELL, DDX6, ELF2, DNAJB14, CYP7A1, DUSP2, DPY19L4, DYNC1LI2
Column: Table_1.XLSX-Sheet1-Unnamed_4
Caption: Click here for additional data file

Genes (60): FAM114A1, EPHA7, MIDEAS, ENOX2, OTULINL, PABIR2, EML1, EZH1, EYA1, EVA1A, TAFA1, FASN, RETREG2, ATOSA, MINDY2, FAM131B, ELOVL5, F2R, ERC2, FBXO33, ENPP5, ELMOD2, ERGIC2, F3, ELOVL6, EPHA4, ERAP1, FAR1, FBXO32, TASOR, DIPK1A, HYCC1, FBN1, ERBIN, EPS15, ESRP1, ESPN, FAM117B, FAM110C, ETNK1, ETV1, ETF1, FAP, FAM133B, EML4, EPC1, ELMO1, EXTL2, FHIP2A, EYA4, EPHA5, FAIM, FAM20C, MIMS2, MIGA1, FAM135A, ENTPD5, ENPP2, FBXL5, FAM184A
Column: Table_1.XLSX-Sheet1-Unnamed_5
Caption: Click here for additional data file

Genes (60): FRMD5, GLS, GPR158, FXR1, FLVCR2, GMNC, GPR137C, GPR63, FOXG1, GATA2, FRZB, GOSR1, GATC, GCC2, GDPD1, FLNA, FUT9, FRMD6, FOXP2, GPATCH8, GLRA2, FERMT2, GPM6A, FLRT3, FBXO48, FGD6, GAB1, FBXO8, FNDC4, GOLGA4, FGL2, GABARAPL1, GALNT7, FNDC3A, FMR1, FNIP1, FBXO45, GATAD2A, GALNT1, GABRA1, FYCO1, FOXA3, G3BP2, FOXO3, GFPT2, FUT4, GAL3ST3, GNRHR, FRMPD4, FMN2, GNB4, GBP5, FBXW7, FCHO2, GPR180, GAREM1, GPAM, FRS2, FGD4, FYTTD1
Column: Table_1.XLSX-Sheet1-Unnamed_6
Caption: Click here for additional data file

Genes (60): GRHL1, HMG20A, HOXA10, HIPK3, IGSF3, HCFC2, GPRIN3, HERC6, H3-3B, HERC2, GRIA2, HS2ST1, IDE, GSKIP, GRM5, INSR, HFM1, GTPBP2, HIVEP1, GRM3, HSPA12A, HLCS, HERPUD2, HS3ST5, GRAMD2B, ILDR2, HIVEP2, IGLON5, GXYLT1, HNRNPU, HACE1, HNF4G, IKZF5, GPR85, HNRNPA3, INSIG1, GSPT1, ING3, GTF2A1, GULP1, HEG1, GRIN2D, HSPA4L, IKBIP, IGFBP3, IKBKB, HAS2, GRK6, HS6ST2, HBP1, HERC3, HMGB2, HIC1, GRIA4, GSTCD, HAND2, HELZ, IDS, HOMER1, HAPLN1
Column: Table_1.XLSX-Sheet1-Unnamed_7
Caption: Click here for additional data file

Genes (58): KDM4B, ITSN2, KMT2B, BLTP1, KCTD9, BRD10, KCNA4, KPNA6, FAM234B, KCNMB2, KAT2B, SHTN1, KMT2A, KLF10, KIF21A, KIAA0513, INTU, KLF4, KCNQ5, ITGAV, KDM3B, JADE1, ITIH5, KHDC4, KLHL18, IRAK1, KLHL29, FAM234A, KDM3A, KLF11, KPNA4, JCAD, KCNK2, KIF13A, RIC1, KATNAL1, KCNG4, KIF5C, IRF2BP2, KDM6A, KLHL28, ITPKC, KDM7A, KBTBD8, ITGA6, IRF6, ITPR1, JARID2, WASHC4, IPO7, KLF3, KAZN, KCNN4, IPO5, JAKMIP2, KLHL20, KSR1, KCNA6
Column: Table_1.XLSX-Sheet1-Unnamed_8
Caption: Click here for additional data file

Genes (59): LMO4, LSM6, MAPKAP1, LONRF1, LOX, MAPRE3, MAN2A1, LRRC17, MAGI3, LYZL4, LEMD3, LAMP1, MAP3K1, MAP4K4, LATS1, MAML2, LPAR6, PLPPR4, LIMCH1, LRIG1, LMLN, LSM12, LRRK2, LIN28B, LRIG3, ADGRL2, LCA5, LATS2, LCLAT1, LRRC2, LAMA3, MAP3K2, LRRC59, LRP6, MAN1A2, LRP2, MAPK8, MARCKS, LIN7C, MAP3K14, L2HGDH, MAPK6, LRRC55, LCORL, LHFPL2, LHX8, MAML1, LARP4, MAP2K4, LRRC1, LGALSL, LPGAT1, LRRC40, LPP, MANEA, LIMA1, MAP1B, LRCH1, LUZP1
Column: Table_1.XLSX-Sheet1-Unnamed_9
Caption: Click here for additional data file

Genes (60): MKX, MAST4, NAPEPLD, MCAM, MYCN, MORC3, MYO1B, NABP1, MPP1, MFSD6, MSH4, NAALADL2, MYO5A, NAA15, MED26, MYT1L, PWWP3B, MASTL, MBNL3, MBLAC2, MBD6, MKNK2, MLX, MED19, MCFD2, MTMR7, NBEA, KGD4, NCOA5, MICU3, NACC2, MMD, MTF2, NAP1L5, MIER3, MYCT1, NCKAP5, NAPB, MEMO1, MATN3, MPPED2, NAGK, MTMR3, MOB3B, MVB12B, MEGF9, MYT1, MOAP1, MICAL2, MRTFB, MTHFR, MBNL2, MOB4, MYRIP, N4BP1, MED12L, NCEH1, MFF, MEX3B, MRC1
Column: Table_1.XLSX-Sheet1-Unnamed_10
Caption: Click here for additional data file

Genes (60): NUMB, OXR1, NEK7, NRBP1, PAPPA, PAN3, NOX4, NRK, TENT4A, NGLY1, NT5E, NUP50, NIN, NEDD4L, PAPOLA, NEUROG1, PCDH17, NF1, NOVA1, NPAS3, PCGF5, NEFH, TENT2, NRIP1, NUDCD2, NRCAM, NR1D1, NTRK2, OSBPL8, OOEP, NFIA, OSR1, PCDH20, NFYA, NKIRAS1, PATL1, PCDHAC2, NIPAL4, NXT2, NEDD9, NR6A1, NEFM, NDEL1, PCDH11Y, P4HA2, PAFAH1B2, NECAB1, NREP, NPAS2, PCMT1, PBX3, NEK6, NDFIP2, NF2, PAFAH1B1, NRXN1, NUAK2, PCDH19, PCDH8, OTUD6B
Column: Table_1.XLSX-Sheet1-Unnamed_11
Caption: Click here for additional data file

Genes (60): PDE4B, PIK3CB, PIK3CD, PEX5L, PLEKHG3, PNRC1, PDE7A, PLXNA4, PHYHIPL, PGAP1, PKN2, PLEKHM3, PLEKHA3, PHF20L1, PLPP6, PNKD, PIKFYVE, PI4K2B, POLR3G, PEG3, PHF19, PHTF2, PNISR, PHACTR2, PDHX, PICALM, PLP2, POLR3E, PDE10A, PKD2, PCMTD2, PIP4K2A, PLPP3, PLSCR4, PDCD10, PLEKHA1, PHLPP2, PDIK1L, PISD, PDE5A, PLCB1, PLAG1, PLCB4, PLK2, PKIA, PCNX1, PDIA5, POLR3F, PDSS1, PDCD1LG2, PLEKHB2, PCMTD1, PDS5B, PIGA, PHKA1, PHC3, POLE4, PKP4, PKDCC, PDIA6
Column: Table_1.XLSX-Sheet1-Unnamed_12
Caption: Click here for additional data file

Genes (60): PTPN4, PPP4R1, PTHLH, PRKAR2A, PRKAA2, PPARGC1B, PPP1R11, PPARGC1A, PTGFRN, PUM2, PPM1K, PTPRD, RAB11FIP2, RAB28, RAB8B, PRR5L, PPP1R21, PSME3, PPP3R1, PRRG1, PPCS, HACD2, PRDM1, RAB11FIP5, PPP2R5E, PTPN3, PTEN, PXK, PSAP, PTP4A1, PRDM6, RAB1A, PPP2R5A, PTPRB, PPP6R2, RAB9B, PRMT2, PPP4R4, PPP1R12A, PPIP5K2, RAB39B, PTPN11, PTPRM, PPP2R2A, RAP1B, RAB5B, PPTC7, PPM1A, THAP12, RAP1A, PPARG, RAD23B, PRICKLE2, PPIF, PPP6C, PTPN13, PRDM4, PTAR1, RAB23, PTH
Column: Table_1.XLSX-Sheet1-Unnamed_13
Caption: Click here for additional data file

Genes (60): RGS17, RHPN2, RNF11, RASL11B, RPS6KA5, RRAD, RBMS1, RBPJ, RNF10, RPS6KA3, RHEB, RNF111, RRM2, RBMS3, RBBP6, RBM24, RNF128, RASGEF1B, RFX7, RELA, RAP2C, RFX6, RCN2, ROR1, RASD1, RECK, RNF139, RBBP8, REPS1, RORA, RFX3, RSBN1, RMND5A, RNF141, RNGTT, REST, RGS7BP, RAP2A, REEP3, RPRD1A, CNOT9, RELN, RP2, RNF138, RBM6, RGL1, RASEF, RPGRIP1L, RNF2, RRAS2, RARG, RASSF2, RNMT, RAPGEF2, RRAGD, RNF144B, RIMBP2, RNF38, RAPGEF4, RRAGB
Column: Table_1.XLSX-Sheet1-Unnamed_14
Caption: Click here for additional data file

Genes (60): SCN9A, SLC25A32, SCN3A, SH3KBP1, SEMA6D, SLC12A2, SHE, SCN8A, SLC24A3, SLAIN2, SGPP1, SKIL, SEMA5A, SHOC2, SESN3, SLC1A3, SLC24A4, SASH1, S1PR1, SAR1B, SEC23IP, SATB1, SFRP1, SEMA4C, SERTAD3, RUFY2, SH3RF1, SEC23A, SIN3B, SLC12A6, RTN3, SENP7, SEMA7A, SEMA3A, SLC12A5, RYR2, SACS, SH3BP4, SECISBP2L, SLC24A2, SEC14L1, SLC16A6, SIVA1, SCN1A, SEH1L, SALL1, SEC63, SH2B3, SLC25A36, SCN2A, SETD5, SEC24A, SIX4, RUNX1T1, RUNX2, SH3PXD2A, SLC13A3, SLC15A4, RTKN2, RSRC2
Column: Table_1.XLSX-Sheet1-Unnamed_15
Caption: Click here for additional data file

Genes (60): SNN, SSH2, SNX17, SRSF6, SOS2, SPTSSB, SLC6A13, SRSF7, SLC36A4, SRSF2, SLC40A1, SPSB4, SPRED2, SON, SPRED1, SPPL3, SPATA2, SRSF1, SLC9A2, SLC35A3, SSBP2, SMAD5, SNX25, SLIT2, SLC35F1, SNX7, SNX16, SNX18, SMURF1, SLC35E2B, SPATS2L, PPP4R3B, ITPRID2, SMARCE1, SMARCA2, SNRPB2, SPRY4, SRPRA, SLC4A4, SOS1, SOCS6, SLC7A11, SLC6A1, SPRY2, SLC6A14, SPOPL, SOX6, ST6GALNAC3, SNCA, SOWAHC, SLU7, SNRK, SNX13, SLC9C1, SLC5A7, SPOCK1, SMAD7, SLC38A2, SOCS5, SLC9A6
Column: Table_1.XLSX-Sheet1-Unnamed_16
Caption: Click here for additional data file

Genes (60): TMEM170B, SYNM, STK17B, TMBIM6, THBS2, TCP11L1, STOX2, STK39, TBC1D8, TGIF1, STAG1, TMED5, TIAM1, SYT1, STC1, SWAP70, STRN, TM9SF3, TBL1XR1, TAP1, TBC1D20, STAC, TAOK1, TFAP2C, TJP1, STK33, STAT5B, SUN2, STX16, STX12, TBC1D24, TAB2, SYT14, TAB3, THSD7A, TMEM135, STRBP, TMEM127, STRADB, STXBP3, TLK1, TMEM164, TEF, SYNJ1, TCAIM, SYBU, TADA2B, STK38L, TBC1D32, TGFBR2, TMCC1, KMT5B, STRAP, STAG2, STARD3NL, TLK2, TADA1, SYT4, SZRD1, STX17
Column: Table_1.XLSX-Sheet1-Unnamed_17
Caption: Click here for additional data file

Genes (60): TMEM68, TOP1, TOB1, TNRC6A, TSC1, TP53INP1, UBE2W, TMEM87A, TMTC4, TUSC2, UBN1, TSHZ3, TMEM245, ULK1, UBE2V2, TMF1, TMEM47, TRIM33, TRIL, UBE2Z, TWF1, TSG101, TRPV3, PIP4P2, TRIM2, UBE2J1, UBXN2B, UGP2, UBXN7, TRAK1, TOE1, TPM2, TLCD4, UBE4A, NEMP2, TNFRSF21, TTLL7, UBLCP1, TSHZ1, UBXN2A, TNPO1, TMEM181, TRIM23, TNKS2, TNFSF13B, TMEM74, UBE2K, TRA2B, TRIM66, TTYH3, TTBK2, TMOD1, UBE4B, TXNIP, UBN2, TMEM237, TMPO, TRAF6, TRIP10, UEVLD
Column: Table_1.XLSX-Sheet1-Unnamed_18
Caption: Click here for additional data file

Genes (60): ZBTB41, UQCRFS1, YTHDF3, WDR82, WDR47, WEE1, WDR7, UNKL, YPEL5, VSX1, USP37, VSIG10, WIPI2, USP33, ZBTB44, VEGFA, ZC3H4, VASH2, USP25, ZBTB22, USP31, YAF2, WWC2, USP53, UPF2, ZBTB10, YWHAH, WDR70, WIPF1, ZBTB34, WDR44, ZBTB2, USP24, VDAC1, WWP1, ZBTB4, ZBTB18, WDFY3, VANGL1, VPS13C, XRN1, WIF1, WBP2, VPS4B, ZC2HC1A, USP3, USP46, USP28, NSD2, VLDLR, UNC13C, WDR45B, VCAN, UNC80, WDR72, WASL, WSB1, USP15, ZBTB33, USP42
Column: Table_1.XLSX-Sheet1-Unnamed_19
Caption: Click here for additional data file

Genes (45): ZNF839, ZNF107, ZFC3H1, ZMYM4, ZHX1, ZNF367, ZNF622, ZNF138, ZNF117, ZDHHC21, ZNF217, ZNF326, ZNF518A, ZNF652, ZNF592, ZFHX3, ZMYND11, ZFPM2, ZNRF1, ZEB2, ZDHHC15, ZDHHC7, ZFYVE26, ZDHHC17, ZFP36L2, ZNF99, ZNF711, ZNRF2, ZFYVE9, ZFAND3, ZNF423, ZNF800, ZIC3, ZMAT3, ZNFX1, ZNF608, RBSN, ZDHHC9, ZNF425, ZNF654, ZFHX4, ZFYVE21, ZNF395, ZNF275, ZMYND8
Column: Table_1.XLSX-Sheet1-Unnamed_20
Caption: Click here for additional data file

Genes (49): MRTFB, DCUN1D4, KPNA6, RAD23B, SYNJ1, BDNF, NFIA, NOVA1, FBXW7, TSHZ3, CYLD, S1PR1, CHD9, STK38L, PHC3, STRN, JCAD, RBMS3, RORA, YAF2, ZNF367, WEE1, RAB8B, MIER3, JARID2, KLF4, TWF1, KBTBD8, N4BP1, ZEB2, ZNF652, ATG14, TRIM2, HAPLN1, NF1, AFF4, SOX6, GXYLT1, ANKRD12, CACUL1, TMCC1, FRS2, CPEB3, CD69, CHIC1, SIX4, NRK, PHTF2, WWP1
Column: Table_6.XLSX-Sheet1-Gene
Caption: Click here for additional data file

Paper: PMC5095455
